Gene lists read by software from the paper's tables and supplementary files (Rummagene). Names were converted to human gene symbols, whatever the organism studied; row order is not kept.

Genes (8): FMR1 DMD PMP22 SPAST NOTCH3 NF1 DMPK FBN1
Column: 10815_2021_Article_2104.nxml--Mutation
Caption: For each case, a set of approximately **1**  Case characteristicsNF1SPG4PMP22NOTCH3FMR1DMDDMPKFBN1

Paper: PMC8417213
